Paper: PMC11720023
Gene lists read by software from the paper's tables and supplementary files (Rummagene). Names were converted to human gene symbols, whatever the organism studied; row order is not kept.

Column: foods-14-00016.nxml-Table_1-Target_Gene
Genes (6): IL2, GAPDH, IL4, IL5, IL13, IL10
